Paper: PMC10234541 (part 2 of 2)
Gene lists read by software from the paper's tables and supplementary files (Rummagene). Names were converted to human gene symbols, whatever the organism studied; row order is not kept.

Column: pbio.3002124.s007.xlsx-Vascular-lymphatic_endo-Unnamed_1
Genes (221): A2M, ACE, ACKR1, ACTG1, ACVRL1, ADGRF5, ADGRL2, ANKRD11, ANXA1, APLNR, ARHGAP18, ARHGAP29, BMPR2, BPGM, C1orf54, CA8, CALCRL, CALD1, CALM1, CALR, CAV1, CAVIN1, CAVIN3, CCDC85B, CCN1, CCN2, CCPG1, CD109, CD34, CD40, CD81, CD9, CD99, CDC42EP5, CFLAR, CLDN5, CLEC14A, CLEC2B, CLU, COL15A1, COL18A1, COL4A1, COL4A2, COLGALT1, CPE, CRELD2, CRIP2, CTHRC1, CTSB, CYB561, CYTH1, DAAM1, DEPP1, DLC1, DOCK4, DPYSL3, ECE1, ECSCR, EDN1, EFNB1, EGFL7, EHD4, EID1, EIF2B2, EMCN, EMP3, ENG, ENTPD1, EPAS1, ERLEC1, ESAM, ESM1, ETS2, F2RL3, FAM114A1, FLNB, FN1, FSCN1, FSTL1, GASK1B, GNAI2, GSN, HDAC7, HECW2, HLA-DRB1, HMGB2, HOMER3, HRH1, HSP90B1, HSPA5, HSPG2, HTRA1, HYAL2, ID3, IFI27, IGFBP2, IGFBP4, IGFBP7, IL6ST, ITGAV, ITM2A, ITM2B, JAK1, JAM2, KCNN2, KDR, KIT, LAMB1, LAMC1, LGALS1, LIPG, LOXL2, LRP10, LXN, MANF, MCAM, MCF2L, MCTP1, MGP, MGST2, MGST3, MMP1, MMP14, MMP2, MYADM, MYO10, MYO1B, MYO1E, NDST1, NEDD9, NES, NIBAN2, NID2, NPC2, NPDC1, NQO1, NR2F2, NRCAM, NRP1, NUCB1, NUCB2, P4HB, PCDH1, PCDH12, PDGFA, PDGFB, PDIA3, PDIA4, PDIA6, PECAM1, PGF, PHLDB1, PIM3, PLAT, PLCB1, PLVAP, PLXND1, PMEPA1, POSTN, PRCP, PRSS3, PRXL2A, PTTG1IP, PXDN, RABAC1, RAMP2, RCAN1, RDX, RERE, RFLNB, RGCC, RGS3, RHOB, RNASE1, RND1, RNF19A, ROBO4, RRBP1, S100A13, SELE, SELP, SEMA6B, SERPINE1, SERPINH1, SHANK3, SHROOM4, SLC12A2, SLC7A2, SLCO2A1, SMAD1, SOCS3, SOX17, SOX18, SPARC, SPARCL1, SPRY1, SPTBN1, SRPX, SSR3, ST8SIA4, STING1, TBX3, TCF4, TCIM, THBS1, THY1, TIPE1, TLL1, TM4SF1, TM4SF18, TMSB4X, TNFRSF4, TNFSF10, TP53I3, TSPAN15, TUBA1A, UACA, UPP1, VWA1, VWF, YPEL2

Column: pbio.3002124.s007.xlsx-Vascular-lymphatic_endo-Unnamed_2
Genes (137): AKR1C1, ANKH, ANXA5, ARL4A, B3GNT7, BNIP3, BRD2, C11orf96, C2CD4B, CCL2, CCL20, CCL21, CEBPB, CEBPD, CHMP1B, CHST2, CITED2, CKS2, CSF1, CSF2, CSF3, CSKMT, CTSL, CXCL1, CXCL2, CXCL3, CXCL8, CYLD, DNAJB1, DSEL, EDNRB, EFEMP1, EIF1B, FAM110B, FLNC, FLRT2, FOXC2, FOXP1, FRMD6, FTH1, FTL, GADD45A, GADD45B, GAL, GDF15, GYPC, H3-3B, HES1, HMGA1, HMOX1, HPSE, HSPB1, HSPE1, ID2, IER3, IER5, IGFBP5, JUN, KHDRBS3, KLHL21, KRT18, LAMC2, LGALS3, LIF, LYVE1, MBP, MEDAG, MGST1, MIF, MPLKIP, MRC1, MSMP, MT1X, MT2A, MYC, NFKBIA, NFKBIZ, NKX3-1, NME2, NR2F1, NTNG2, NTS, NUPR1, ODC1, OLFM1, PDPN, PHLDA2, PLCG2, PLIN2, PMP22, PPIF, PPP1R15A, PRDM2, PRKAG2, PROX1, PTX3, RAB31, RARRES2, RBP1, RGS2, RPL17, RPL36A, RPS17, RRAD, S100A10, SDC4, SDCBP, SELENOM, SEMA3A, SEMA3D, SLC38A1, SLC39A14, SNAPC1, SOD2, SOWAHC, SPHK1, SQSTM1, ST3GAL1, SYNJ2, TC2N, TFF3, TIMP1, TIMP3, TIPE3, TLE1, TNFAIP2, TNFAIP8, TNS1, TPBG, TUBB2A, TUBB4B, TXN, TXNRD1, UBC, WTAP, ZBTB43, ZFAND2A

Column: pbio.3002124.s007.xlsx-Vascular-lymphatic_endo-Unnamed_3
Genes (161): A2M, ACKR3, ACVRL1, ADAM19, ADAMTS1, ADAMTS4, ADAMTS5, ADAMTS9, ADGRL4, ADSS2, AKAP13, APOLD1, ATP1A1, BCL6B, BMX, BTG2, CAMK2D, CARD8, CD55, CD93, CDC42EP3, CDCP1, CDH5, CDK17, CDYL, CHST1, CIB1, CLDN14, CLDN5, CLIC4, CPM, CREM, CRIM1, CTSC, CTTNBP2NL, CXCR4, CYSTM1, DAP, DDIT4, DEPP1, DLL4, DOCK9, ECE1, EFNB2, EGR1, EIF2B2, EIF4EBP1, ELF1, ELN, EMP1, ENPP2, EPRS1, ESAM, ESM1, F11R, FAM124B, FBLN2, FILIP1, FLT1, FOS, FOSB, FOXO1, FYN, GJA1, GPRIN3, HBEGF, HEY1, HEY2, HMOX2, ICAM2, IFI27, IGFBP3, IL33, INHBB, INSR, ISG20, ITGA2, ITGA5, ITPRID2, JAM3, JMJD1C, KCNJ2, KCTD12, KITLG, LBH, MACF1, MAN2A1, MBNL2, MCAM, MECOM, MEF2C, MGST2, MIDN, MMP14, MMRN2, MT-ATP8, MT-ND4L, MTHFD2, MYO10, N4BP2, NOS3, NOTCH4, NUDT4, OCIAD2, PALMD, PCSK5, PDE10A, PDE3A, PDE4D, PECAM1, PGF, PIK3R1, PKIG, PLAU, PLAUR, PLEKHG1, PLK2, PLS3, POMP, PPP3CA, PRDM1, PTPN14, PTPRM, RAPGEF5, RASIP1, RESF1, RFK, RIN2, RNF19A, RPS6KA5, S100A13, S100A6, S1PR1, SASH1, SEC14L1, SELENOW, SEMA3F, SERPINE2, SH3BP5, SIPA1L2, SLC43A3, SLC45A4, SLC4A7, SLC7A5, SNRK, SRGN, SRSF3, STC1, SVIP, SWAP70, TCIM, TGFBR2, TMEM233, TP53I11, TRIB3, TSC22D1, TSPAN3, TXNIP, UNC5B, WWTR1, YES1

Column: pbio.3002124.s007.xlsx-Vascular-lymphatic_endo-Unnamed_4
Genes (255): ACO1, ACSL5, ADGRG1, AEN, AK2, ANXA5, APOL2, APOL3, APOL4, APOL6, ATP1B1, ATP2B1, ATP6V1B2, B2M, BATF2, BATF3, BCL2A1, BIRC3, BOP1, BTG3, C1R, C1S, C1orf56, CASP1, CASP4, CCL2, CCL20, CCL21, CCL5, CD200, CD274, CD47, CD70, CD74, CEACAM1, CEBPB, CEBPD, CHST2, CLIC2, CMPK2, CMTM7, CNDP2, CSF2, CSF3, CSTB, CTSS, CX3CL1, CXCL1, CXCL10, CXCL11, CXCL2, CXCL3, CXCL5, CXCL8, CXCL9, CYC1, CYLD, DDX39A, DDX3Y, DENND5A, DKC1, DNAJA1, DNPEP, EDNRB, EEF1A1, EHD1, EIF1AY, EIF3E, EIF4A1, EIF5A, ENO1, EPSTI1, ERAP2, ETV7, FOSL1, FRMD4A, G0S2, GAL, GBP1, GBP2, GBP4, GBP5, GCH1, GGT5, GLRX3, GOLM1, GSDMD, GTF2F2, GTPBP4, GYPC, HAPLN3, HLA-A, HLA-B, HLA-C, HLA-DQB1, HLA-DRA, HLA-E, HLA-F, HMGA1, IAH1, ICAM1, IDO1, IFI35, IFI44L, IFI6, IFIH1, IFIT2, IFIT3, IL15, IL15RA, IL18BP, IL32, IL3RA, IRF1, IRF7, IRF8, ISG15, ISG20, KDM6B, LAMC2, LAP3, LAPTM5, LDHA, LGALS9, LGMN, LIF, LITAF, LY6E, MAP2K3, MCUB, MSMP, MT1X, MT2A, MTHFD2, MX1, NAPA, NAV3, NBN, NCOA7, NDUFA9, NEURL3, NFKB2, NFKBIA, NFKBIB, NINJ1, NIP7, NLRC5, NME1, NMI, NPM1, NTNG2, NTS, NUB1, NUDC, NUPR1, OAF, OAS2, OGFRL1, OPTN, P2RX4, PARP12, PARP14, PARP9, PDLIM4, PDPN, PFKP, PGAM1, PLA1A, PLAAT4, PLSCR1, PMAIP1, PML, PMP22, POU2F2, PPA1, PRNP, PSMA1, PSMA2, PSMA3, PSMB10, PSMB8, PSMB9, PSME1, PSME2, PTX3, RAB27A, RAB7A, RBCK1, RBM3, RCN1, RELA, RIPK2, RNF114, RNF19B, RNF213, RPF2, RPS4Y1, RSAD2, RSL1D1, SAMD9L, SAMHD1, SCARF1, SDCBP, SEMA3D, SEMA4D, SEPTIN11, SERPINB9, SERPING1, SFRP1, SLC25A37, SLC38A1, SLC39A1, SLC39A14, SMAGP, SNAPC1, SNTB2, SOD2, SP100, SP110, SQOR, SRM, ST3GAL1, STAP2, STAT1, TAP1, TAP2, TAPBP, TFF3, TFPI2, TMBIM1, TMEM158, TMEM38B, TMEM63B, TMX1, TNC, TNFAIP2, TNFAIP3, TNFAIP8, TNFRSF12A, TNIP1, TOMM40, TRAF1, TRAFD1, TRIM22, TXN, TYMP, UBD, UBE2L6, VDAC1, VDAC2, VIM, WARS1, WTAP, YRDC, ZC3HAV1

Column: pbio.3002124.s007.xlsx-Enterocytes-Unnamed_1
Genes (20): ABCC3, AGR2, ANXA1, CD55, CEACAM5, CEACAM6, DDX17, FRMD4B, HSPA5, ITGA2, ITGA6, LAMA3, LAMC2, LRRFIP1, MARCKSL1, MGLL, MMP1, MT1M, PLAU, SVIL

Column: pbio.3002124.s007.xlsx-Enterocytes-Unnamed_2
Genes (237): AAMDC, ABCB1, ABHD11, ABHD2, ACE, ACE2, ACSL5, ADIRF, AFDN, AKR1B10, ALDOB, ALPI, AMN, ANPEP, AOC1, AP1AR, APOA1, APOA4, APOB, APOC3, AQP11, ARF4, ARFGAP3, ARHGAP5, ARL6IP1, ARLN, ASAH1, ATOX1, ATP1B3, B2M, B3GNT5, B3GNT7, BLOC1S1, BLVRB, BRI3, C1GALT1, C6orf132, C8G, CALM1, CAMK2N1, CARD19, CAST, CD63, CD68, CDHR5, CDK2AP2, CDR2, CEL, CES2, CHMP1B, CIDEB, CIDEC, CLDN15, CLDN3, CLDN7, CPEB4, CSRP1, CST3, CTSA, CTSB, CTSH, CUTA, CXADR, CXCL16, CYP3A5, CYSTM1, DAB2, DAD1, DDX60L, DGAT1, DHRS7, DNASE1, DPEP1, DPH3, DPP4, DYNLRB1, DYNLT1, DYNLT3, EDF1, ENPP7, EPCAM, EPSTI1, ERBIN, F11R, F2RL1, FABP2, FAM177A1, FAM3C, FBP1, FCGRT, FDX1, FOLH1, FTL, GABARAPL2, GBP2, GCLM, GLA, GLRX, GNG12, GNS, GPX4, GRN, GSTA1, H1-2, H2AC6, HEBP2, HHLA2, HLA-E, HLA-F, HMOX1, HPGD, HSD17B11, IL32, ISG15, ISG20, ITM2B, KHK, KRT20, LAMP2, LGALS3, LGALSL, LPGAT1, LPIN2, LRRFIP2, MALL, MAMDC4, MAP1LC3B, MAX, MCUR1, MDK, MELTF, MEP1A, MGST3, MME, MOGAT3, MPC2, MS4A8, MT-ATP6, MT-ATP8, MT-ND2, MT-ND3, MT-ND4, MT-ND4L, MT-ND5, MT1G, MT1H, MUC13, MUC3A, MYL12A, MYL9, MYO15B, MYO6, NAMPT, NDRG1, NECTIN2, NEDD4L, NEU1, NPC2, NQO2, NR1H4, NRBP1, NT5C2, OCLN, OPTN, ORMDL2, PDGFA, PDLIM2, PFKFB2, PHGR1, PLAAT4, PLAC8, PNPLA2, PRAP1, PRSS8, PTTG1IP, PXDC1, RAB5IF, RAB8B, RALB, RBP2, RESF1, RHEB, RHOA, RIOK3, RNF149, RPS27L, RRAS, RSAD2, SAR1B, SAT1, SAT2, SCARB2, SELENOI, SELENOP, SERPINA1, SESTD1, SH3GLB1, SLC30A1, SLC39A5, SLC40A1, SLC5A1, SLC6A8, SMIM24, SNX2, STX3, SUCO, SULT1C2, SUMF2, SYAP1, TIMP2, TM4SF20, TM4SF5, TMBIM1, TMCC3, TMED4, TMEM256, TMEM59, TMEM98, TMPRSS2, TP53INP2, TPM1, TPMT, TPP1, TSPAN13, TSPAN3, TSTD1, TUBA1C, TUBB2A, UGCG, UPP1, USP12, VAMP2, VAMP8, VIL1, XRN1, ZG16, ZNF706

Column: pbio.3002124.s007.xlsx-Enterocytes-Unnamed_3
Genes (344): AHSA1, AK2, ALYREF, ANP32A, ANP32B, APRT, ATP5F1A, ATP5F1B, ATP5F1D, ATP5MC1, ATP5MC3, AURKAIP1, BANF1, BOLA3, BSG, BTF3, C19orf53, C1QBP, CACYBP, CBX3, CCDC124, CCT2, CCT3, CCT4, CCT5, CCT6A, CCT7, CCT8, CD81, CDC123, CENPV, CENPX, CHCHD10, COA4, COMT, COTL1, CYC1, CYCS, DAP3, DDX21, DDX39A, DYNLL1, EBNA1BP2, EBP, EEF1B2, EEF1D, EEF2, EI24, EIF3B, EIF3G, EIF3L, EIF3M, EIF4A1, EIF4A3, EIF4EBP1, EIF5A, EMG1, ENO1, ERH, FABP5, FAM162A, FAM174C, FBL, FDPS, FKBP4, FOS, FOSB, GADD45GIP1, GAPDH, GLRX5, GNL3, GPX2, GTF3C6, H2AZ1, H4C3, HDAC2, HMGA1, HMGB1, HMGB2, HMGN1, HMGN2, HNRNPA1, HNRNPAB, HNRNPD, HNRNPM, HRAS, HSP90AB1, HSPA8, HSPD1, HSPE1, ID1, IER3, IFITM3, ILF2, IMPDH2, JTB, JUNB, KPNB1, KRT18, KRT7, KRT8, LSM3, LSM4, LSM5, LSM6, LSM7, MAGOH, MDH1, MDH2, MICOS10, MIF, MRPL12, MRPL20, MRPL21, MRPL23, MRPL3, MRPL36, MRPL51, MRPL52, MRPL57, MRPS12, MRPS15, MRPS18C, MRPS21, MRPS23, MRPS34, MRPS7, MZT2A, MZT2B, NAA10, NAA50, NAP1L1, NDUFA11, NDUFAB1, NDUFAF3, NDUFAF8, NDUFB10, NDUFB7, NDUFS3, NDUFS5, NDUFS8, NHP2, NIFK, NME1, NOC2L, NOP56, NOP58, NPM1, NUCLEOLIN, NUDC, ODC1, OLA1, OLFM4, PA2G4, PARK7, PCBD1, PDAP1, PDCD5, PEBP1, PFN1, PGAM1, PGK1, PHB1, PHB2, PKM, POLR2E, POLR2F, POLR2H, POLR2I, POLR2L, PPA1, PPIA, PPM1G, PPP1R14B, PRDX2, PRDX4, PRMT1, PSMA2, PSMB3, PSMB5, PSMB8, PSMC5, PSMD13, PSMD6, PTGES2, PTGES3, PTMA, PUF60, RACK1, RAN, RANBP1, RARS1, REG1A, RPL10A, RPL11, RPL12, RPL13, RPL13A, RPL14, RPL15, RPL18, RPL18A, RPL19, RPL21, RPL22, RPL22L1, RPL23, RPL23A, RPL24, RPL26, RPL26L1, RPL27, RPL28, RPL29, RPL3, RPL30, RPL31, RPL32, RPL35, RPL35A, RPL36, RPL36A, RPL37, RPL37A, RPL38, RPL39, RPL4, RPL41, RPL5, RPL6, RPL7, RPL7A, RPL8, RPL9, RPLP0, RPLP1, RPLP2, RPS10, RPS11, RPS12, RPS13, RPS14, RPS15, RPS15A, RPS16, RPS17, RPS18, RPS19, RPS2, RPS21, RPS23, RPS24, RPS25, RPS26, RPS27, RPS27A, RPS28, RPS29, RPS3, RPS3A, RPS4X, RPS5, RPS6, RPS7, RPS8, RPS9, RPSA, RRP7A, RSL1D1, RTRAF, SDHB, SERBP1, SET, SF3B5, SIVA1, SLC25A39, SLC25A5, SLIRP, SNRPA1, SNRPB, SNRPC, SNRPD1, SNRPD2, SNRPE, SNRPF, SNRPG, SNU13, SPCS1, SRM, SRSF1, SRSF2, SRSF3, SRSF7, SRSF9, SSB, SSBP1, SSNA1, STIP1, STOML2, STRAP, STUB1, SUB1, SUMO2, SYNGR2, TAGLN2, TCP1, TFF3, TFRC, TIMM10, TIMM13, TIMM8B, TIMP1, TKT, TMED3, TMEM147, TMX2, TOMM22, TOMM40, TPI1, TPRKB, TRAPPC2L, TRIM28, TRMT112, TUBA1B, TUBA4A, TUBB, TUBB4B, TUFM, TXNDC17, TXNL4A, UBA2, UBA52, UBE2M, UBE2S, UCHL3, UQCRH, UQCRQ, UTP11, VDAC3, VIM, XRCC6, YBX1, YBX3, ZNRD2

Column: pbio.3002124.s007.xlsx-Fibroblasts-Unnamed_1
Genes (317): A4GALT, ABCC1, ABI3BP, ABL1, ACKR3, ACSL4, ACTN1, ADAMTS12, ADAMTS2, ADM, AGO2, AKR1C1, AKR1C2, ALDH1A3, AMOTL2, ANGPTL2, ANGPTL4, ANPEP, ANTXR2, ARFGAP3, ARHGAP22, ARSJ, ATF4, ATF5, ATP13A3, B4GALT1, BASP1, BCAT1, BDKRB1, BGN, BICC1, BMERB1, BRIX1, BST2, C11orf96, C12orf75, C1QBP, C1QTNF1, C1R, C1S, C3, C7, CAV2, CBLB, CCDC71L, CCDC80, CD55, CDC42EP2, CDH11, CEBPB, CEP170, CFD, CFH, CHIC2, CIB1, CKAP4, CLEC11A, CLEC2B, CLMP, COL14A1, COL1A1, COL1A2, COL3A1, COL4A1, COL4A2, COL5A3, COL6A1, COL6A2, COL6A3, COLEC12, CPE, CPXM1, CREB3L1, CSF3, CSTB, CTHRC1, CTSL, CXCL1, CXCL3, CXCL5, CXCL6, CYGB, CYP1B1, DAB2, DCN, DDR2, DDX21, DKC1, DLK1, DPT, DRAM1, DUSP1, EFEMP1, EGFR, EHD1, EIF1AX, EIF5A, ELOA, EPAS1, ERGIC1, ERO1A, ETS2, EVA1A, EXT1, FARP1, FAT1, FBL, FBLN1, FBN1, FGF7, FGFR1, FKBP10, FKBP11, FLNB, FN1, FOXF1, FOXN3, FST, FSTL1, G0S2, GFPT2, GJA1, GK, GLIPR1, GNPNAT1, GPC3, GPR68, GPRC5A, GPX8, GREM1, GRPEL1, GSTO1, GTPBP4, GYPC, HAS1, HAS2, HEG1, HIF1A, HMOX1, HSPD1, HSPH1, HTRA3, ID1, ID3, IGF2R, IGFBP4, IGFBP6, IL13RA2, IL1R1, IL24, IL33, IL4R, IL6, IL6ST, INSIG1, ITGA2, ITGB5, ITPRIP, KCNG1, KCNK1, KDM7A, KLF10, LAMB1, LAMC2, LBH, LIMS1, LMCD1, LOX, LRRC8C, LUM, LY6E, MACF1, MAPK13, MCL1, MEDAG, MEIS2, METRNL, MFAP4, MFAP5, MGAT1, MGP, MGST1, MICAL2, MMP1, MMP10, MMP14, MMP2, MMP23B, MMP3, MPZL1, MRC2, MRPL36, MT1E, MT1X, MT2A, MTSS1, MYC, MYL9, MYO10, NAA50, NAV3, NBL1, NNMT, NOLC1, NOP56, NOP58, NR3C1, NRP1, NT5E, NUP58, NUPR1, OGN, OLFML3, P4HA2, PABPC4, PDE4DIP, PDGFRA, PFKP, PHACTR2, PID1, PLAGL1, PLAU, PLAUR, PLIN2, PLOD2, PLPP3, POSTN, PPIC, PPIF, PROCR, PRRX1, PSMB8, PTGER2, PTGES, PTRH2, PUM1, RAN, RARRES1, RASIP1, RCN3, RFLNB, RGCC, RGS10, RNF149, RPL4, RRBP1, RRP12, RSPO3, RYBP, SACS, SAT1, SELENOM, SEMA3A, SEPTIN11, SERPINB2, SERPINE1, SERPINF1, SERPINH1, SH3BGRL3, SH3BP4, SH3BP5, SIRPA, SKIL, SLBP, SLC16A1, SLC1A5, SLC2A3, SLC35F2, SLC38A5, SLC43A3, SLC7A11, SLC7A2, SLC7A5, SMAD7, SMIM3, SMTN, SNX9, SOCS3, SPARCL1, SPON2, ST3GAL1, STC1, STEAP1, SUB1, SYNJ2, TAGLN, TCERG1, TFPI, TGFBR2, THY1, TLNRD1, TM4SF1, TMEM158, TMEM70, TPBG, TPM1, TPM2, TPM4, TPT1, TSPAN4, TSPAN5, TWIST1, TWIST2, TYMP, UAP1, UBB, UGCG, UGDH, USP3, VASN, VEGFA, VEGFC, ZC3H12A, ZFP36L1, ZNF281, ZNF385D, ZNF469

Column: pbio.3002124.s007.xlsx-Fibroblasts-Unnamed_2
Genes (367): A1BG, ABI1, ACTN2, ADAM17, ADD3, ADGRG1, ADGRG6, AKAP13, ALDH1A1, AMOTL1, ANK3, ANXA2, AOPEP, AP1S1, AP1S2, APLP2, APOE, APP, ARHGAP5, ARL6IP5, ASAP2, ATP1A1, ATP1B1, ATP2B1, ATP2B4, ATP5ME, ATP6V0A1, B3GNT5, BACE2, BBX, BCL2, BEX1, BEX2, BEX3, BEX4, BIRC3, BLVRA, BTC, BTG2, BTG3, C1QL1, CADM1, CADM4, CAMK2D, CAMK2N1, CAPN5, CAVIN3, CCL2, CD47, CD58, CD59, CD68, CD82, CD9, CDH19, CDH2, CDK16, CEBPD, CERT1, CHADL, CHL1, CHMP2A, CHRNA3, CIT, CLCN3, CLDND1, CLU, CNKSR3, CNN3, CNPY2, COL13A1, COL18A1, COL22A1, COL8A1, CORO2B, COX6C, COXFA4L3, CPNE3, CRISPLD1, CRTAC1, CRYAB, CSPG4, CST3, CTNNA1, CTXND1, CXADR, CXXC5, CYB5A, CYSTM1, CYTH3, DAG1, DBI, DCBLD2, DCTN2, DDR1, DHRS3, DIP2B, DIP2C, DKK3, DLG1, DOCK7, DPP6, DPP7, DPYSL3, DST, DYNLT3, ECI2, EDNRB, EEIG1, EGR2, EHBP1, EMC10, EMP1, EMP3, ENDOD1, EPB41L2, ESD, EXTL2, F3, FADS3, FAM20C, FAP, FDX1, FEZ1, FKBP2, FRMD4A, FRMD5, FUOM, FXYD1, FXYD6, GAL, GAP43, GASK1B, GDNF, GFRA1, GNAI2, GNG2, GPAT3, GPC1, GPM6B, GPR137B, GPX3, GULP1, HACD1, HAND2, HEY1, HGF, HIVEP3, HLA-A, HLA-C, HMGN3, IAH1, ID4, IDS, IFI16, IGF2BP2, IL1A, INPP5F, ITGA6, ITGB8, ITM2B, ITPK1, ITPR3, JAG1, JUN, JUND, KCND3, KCNMA1, KCNN4, KHDRBS3, KIAA1549L, KIF13A, KIF21A, KIF5C, L1CAM, LACTB, LAYN, LGALS3, LHFPL2, LIF, LONRF2, LOXL2, LRP6, LTBP1, LYPD1, MAB21L1, MAP4K5, MAPRE2, MARCKS, MBNL2, MCRIP1, MDK, MIA, MID1, MLLT11, MPC1, MTURN, MYO5A, MYOF, NBEA, NDRG1, NDUFB7, NDUFB8, NDUFS8, NES, NFIA, NLGN4X, NMB, NOVA1, NPTX2, NR2F1, NRCAM, NRP2, NRXN1, NRXN3, NUB1, NUCKS1, NUDT4, OCIAD2, P3H2, PAPPA, PARM1, PCDH17, PCMT1, PCSK1N, PDE4B, PDGFA, PDPN, PEG10, PEPD, PFKFB3, PGM2L1, PLAAT3, PLAT, PLCB1, PLEKHA4, PLP1, PLS3, PMEPA1, PMP22, POLK, PPFIBP1, PPP2R3A, PRELID2, PRXL2A, PRXL2C, PSAP, PSD3, PSME1, PSME2, PTEN, PTMS, PTN, PTPN13, PTPRZ1, PTTG1, PTX3, QDPR, QKI, RAB13, RAB38, RALGAPA1, RASSF4, RASSF8, RB1, RBP1, RCAN1, RCN2, RDX, RETREG1, RGS17, RNF217, RNF5, RUFY3, S100A10, S100A16, S100A2, S100A6, S100B, SAP30, SCG2, SCN9A, SCRG1, SDC3, SDC4, SEC11C, SEC14L2, SELENOK, SEMA3B, SEMA3C, SEMA4B, SERINC5, SERPINE2, SGIP1, SH3RF1, SHC4, SIGIRR, SLC22A17, SLC2A6, SLC35F1, SLC39A1, SLC43A2, SLC44A1, SLC4A7, SLCO3A1, SMARCA1, SNCA, SNRPN, SNTB1, SOD1, SOD2, SORBS2, SORCS1, SOX10, SOX2, SPOCD1, SPP1, SPRY2, SPTBN1, SPTSSA, ST3GAL4, ST3GAL6, STK17A, SURF2, SVIL, SYNM, SYT1, SYT11, TANC2, TAPBP, TAX1BP1, TBCB, TCEAL3, TCF4, TENM3, TF, TFPI2, TIMP3, TMED10, TMEM123, TMEM147, TMEM205, TMEM59, TNC, TNFRSF12A, TPST1, TPST2, TRAF1, TRIB2, TRIM9, TSNAX, TUBA1A, TUBB2A, TUBB2B, TUSC3, USF2, USP11, VAMP2, VCAM1, VEZF1, VGLL4, WBP2, WTAP, WWTR1, ZBED5, ZFYVE16, ZNRF2
